Paper: PMC8178014
Source: Rummagene, which extracts columns of genes from supplementary tables. Genes are given as human symbols even where the study used another organism, and not in the table's order.

Column: 5525917.f1.docx-0-Unnamed_0; 5525917.f1.docx-4-Unnamed_0; 5525917.f1.docx-5-Unnamed_0; 5525917.f1.docx-6-Unnamed_0
Caption: Supplementary Table 1: gene expression levels. Gene expression levels (RQ) in the aspirated thrombi, circulating leukocytes, and serum levels. Supplementary Table 2: histologic thrombus age stages. Estimated age and histologic characteristics of the different thrombus age stages. Supplementary Table 3: antibodies. Listing of antibodies used for immunohistochemistry analyses. Supplementary Table 4: circulating markers towards genes. Correlations between circulating markers and corresponding genes expressed in thrombi and in circulating leukocytes. Supplementary Table 5: differences between histologic age stages. Data grouped according to histologic age stages. Supplementary Table 6: localization by immunohistochemistry staining. Cell types, and localization within the cells, of the different markers visualized with immunohistochemistry staining. Supplementary Table 7: STROBE Statement Checklist  Click here for additional data file
Genes (6): IL18 IL6 IL6R IL1B NLRP3 TLR4

Column: 5525917.f1.docx-2-Antibody
Genes (5): TLR4 IL6R IL18 IL6 NLRP3

Column: MI2021-5525917.nxml--Unnamed_0
Caption: As shown in **Table 3**  Relation to time from symptom to PCI. Spearman coefficients of correlations (rho) between the markers measured at the time of PCI and time from symptom to PCIRhoTLR4NLRP3Caspase 1IL-1βIL-18IL-6IL-6Rgp130
Genes (7): TLR4 NLRP3 IL18 IL1B RHOD IL6R IL6
